Paper: PMC4774922
Source: Rummagene, which extracts columns of genes from supplementary tables. Genes are given as human symbols even where the study used another organism, and not in the table's order.

Column: pone.0150239.s001.docx-1-Factor
Caption: standard molecular cloning procedures. A detailed description of the expression constructs is provided in **S1 File**  Supplementary Methods.Molecular cloning of constructs, oligonucleotides for qRT-PCR, and antibodies.(DOCX)  Click here for additional data file
Genes (14): EIF4A2, DDX6, EIF4A3, SMG1, SMG5, PABPC1, SMG7, SMG6, XRN1, RPS2, DCP1A, EDC4, DCP2, UPF2
